Paper: PMC7982650 (part 25 of 45)
Source: Rummagene, which extracts columns of genes from supplementary tables. Genes are given as human symbols even where the study used another organism, and not in the table's order.

Column: Data_Sheet_2.xlsx-Table_S7-Table_S7_Gene_list_of_each_cell_type_used_for_LDSC-cts_analysis_in_GSE157783
Caption: (Ishigaki et al., 2020). The details of the two GWAS data are provided in **Supplementary Table 1**  Click here for additional data file
Genes (1992): A1BG, AAMDC, AARS1, AASS, ABCA2, ABCA6, ABCA8, ABCC5, ABHD12, ABHD17A, ABHD17B, ABHD5, ABHD6, ABL1, ABTB2, ACADSB, ACER3, ACP7, ACSS2, ACTB, ACTN2, ACTN4, ACTR1B, ACVR1C, ACYP1, ACYP2, ADA, ADAM10, ADAM12, ADAM19, ADAMTS12, ADAMTS14, ADAMTS18, ADAMTS4, ADAMTSL3, ADAP1, ADARB2, ADCK1, ADCY3, ADCY5, ADD1, ADD3, ADIPOR2, ADO, ADORA1, ADSS2, AFDN, AFMID, AGA, AGAP1, AGAP3, AGMO, AGO2, AGO3, AGPAT4, AGPS, AGTPBP1, AHCY, AHSA1, AIF1L, AIP, AJAP1, AK5, AKAP11, AKAP3, AKAP6, AKIRIN1, AKNAD1, ALCAM, ALDH3A2, ALDH6A1, ALDH8A1, ALG14, ALKBH7, ALMS1, AMD1, AMER2, AMFR, AMN1, AMOTL2, AMPD3, ANAPC16, ANAPC5, ANGEL2, ANGPTL2, ANK2, ANK3, ANKH, ANKIB1, ANKRD12, ANKRD18A, ANKRD23, ANKRD28, ANKRD36, ANKRD36B, ANKRD36C, ANKRD40, ANKRD65, ANKS1B, ANKUB1, ANLN, ANO4, ANP32A, ANXA13, ANXA4, AOPEP, AP1G1, AP3B1, APBB1, APBB2, APLP1, APOD, APOLD1, APP, APPBP2, ARAP2, ARB2A, ARFGEF3, ARGLU1, ARHGAP1, ARHGAP17, ARHGAP21, ARHGAP33, ARHGAP35, ARHGAP5, ARHGDIA, ARHGEF2, ARHGEF37, ARHGEF7, ARID4B, ARID5B, ARIH2, ARL4A, ARL6IP5, ARL8A, ARMC1, ARMC8, ARPC5, ARPP19, ARRDC2, ARRDC3, ARSI, ASPA, ASPHD1, ATAD3C, ATE1, ATF4, ATG13, ATG4B, ATG4C, ATL1, ATM, ATOSA, ATOX1, ATP10B, ATP11A, ATP11B, ATP1B1, ATP5MC2, ATP5ME, ATP6V0A1, ATP6V0B, ATP6V0D2, ATP6V1E1, ATP8A1, ATP9B, ATXN1, ATXN2, AVPI1, AZGP1, B3GAT1, B3GAT3, BACE1, BACE2, BACH2, BAIAP2L2, BAZ2B, BBIP1, BBS2, BBS9, BBX, BCAR1, BCAS1, BCAS3, BCL2L1, BDH2, BEST1, BIN1, BMI1, BMP1, BMP8A, BOK, BORCS5, BPNT2, BPTF, BRD10, BRF1, BRMS1L, BTBD16, BTBD3, BTBD7, BTBD8, BTD, BUB3, C10orf90, C12orf76, C18orf54, C19orf81, C1GALT1, C1orf122, C1orf198, C1orf52, C21orf91, C2CD4D, C2orf92, C3orf38, C6orf89, C9orf153, C9orf85, CA14, CA2, CABCOCO1, CABYR, CACNA2D1, CADM1, CADM2, CADM4, CALD1, CALM1, CALN1, CAMK2N1, CAMKMT, CAPN13, CAPN9, CARD14, CARF, CARNS1, CASD1, CASP2, CAT, CATSPERE, CATSPERG, CATSPERT, CAVIN1, CAVIN4, CBFA2T2, CBFB, CBR1, CBR4, CBX4, CBX6, CBX7, CCDC112, CCDC122, CCDC150, CCDC159, CCDC167, CCDC59, CCDC7, CCDC82, CCDC85C, CCDC88A, CCDC90B, CCNE2, CCNI2, CCNY, CCP110, CCSAP, CD164, CD22, CD47, CD55, CD9, CDC14B, CDC42BPA, CDC42BPB, CDC42EP1, CDC42EP2, CDH1, CDH19, CDH20, CDH8, CDIN1, CDK17, CDK18, CDK19, CDK5RAP2, CDK6, CDKL1, CDKL2, CDKN1B, CDKN1C, CDR2L, CECR2, CELSR2, CENPC, CENPN, CEP128, CEP170, CEP290, CEP85, CEP97, CERCAM, CERS2, CERS4, CES4A, CES5A, CETN3, CFAP20, CFL1, CFL2, CFTR, CHADL, CHD1L, CHD7, CHKA, CHMP2B, CHODL, CHORDC1, CHRAC1, CHRM5, CHST2, CHST3, CHTOP, CIAO2B, CILK1, CINP, CIRBP, CKB, CLASP2, CLASRP, CLCA4, CLCN2, CLCN3, CLDN15, CLDN9, CLDND1, CLIC4, CLIP2, CLIP4, CLK1, CLMN, CLMP, CLN6, CLTA, CMTM4, CMTM5, CNDP1, CNDP2, CNKSR3, CNNM2, CNOT2, CNP, CNTN2, CNTNAP2, CNTNAP4, COBL, COL11A2, COL16A1, COL18A1, COL9A2, COL9A3, COLGALT2, COMT, COPA, COPE, COPS9, COQ5, CORO2B, COX19, COX5B, CPA2, CPA4, CPB1, CPB2, CPD, CPEB1, CPEB2, CPM, CPNE2, CPOX, CPPED1, CPQ, CPS1, CPXM2, CRADD, CRBN, CREB5, CREBRF, CRHBP, CRTC3, CRYAB, CRYBG3, CRYL1, CSE1L, CSF1, CSRP1, CSTF2T, CTBS, CTNNA1, CTNNA3, CTSF, CTTN, CTTNBP2, CUEDC1, CUTA, CXADR, CXXC5, CYB5R2, CYB5R4, CYBRD1, CYLD, CYP27A1, CYP2J2, CYP7B1, CYREN, CYTH1, DAAM2, DACT3, DAD1, DAPK2, DAZAP2, DBF4B, DCAF17, DCUN1D1, DCUN1D4, DCXR, DDHD1, DDI2, DDO, DDR1, DDRGK1, DDX17, DENND11, DENND5A, DEPDC1B, DEPTOR, DGKD, DHCR24, DHCR7, DICER1, DIP2A, DIP2B, DIP2C, DIPK1A, DIPK1C, DIPK2A, DIRAS2, DIS3L2, DIXDC1, DLC1, DLG1, DLG2, DMAC2L, DMBT1, DMRT2, DMTF1, DMXL1, DNAH17, DNAJB2, DNAJC22, DNAJC6, DNER, DNHD1, DNM2, DNM3, DNMT3A, DOCK1, DOCK10, DOCK3, DOCK5, DOCK9, DOHH, DPF3, DPYD, DPYSL2, DPYSL4, DPYSL5, DSCAML1, DSEL, DST, DSTYK, DTNB, DTX4, DUSP15, DUSP16, DUSP7, DYM, DYNC1I1, DYNC1I2, DYNC1LI2, DYNLL1, DYNLL2, DYNLRB1, DYSF, ECHS1, ECPAS, EDIL3, EEF2, EEIG1, EEPD1, EFHD1, EFNA1, EFR3B, EFS, EHF, EID1, EIF1, EIF4E2, EIF4G3, EIF4H, EIF5, ELAPOR2, ELAVL3, ELF1, ELF2, ELL2, ELMO1, ELMOD3, ELOB, ELOVL1, ELOVL5, ELP2, EMC10, EMC2, EMILIN2, EML1, EML2, ENDOD1, ENO4, ENOPH1, ENOSF1, ENOX1, ENPP2, ENPP4, ENPP6, EPB41L1, EPHB2, EPM2AIP1, EPN2, EPS15, EQTN, ERBB3, ERBIN, ERCC6L2, ERG28, ERGIC2, ERLN, ERMN, ERMP1, ERRFI1, ETFB, EVA1C, EVI2A, EVI5L, EXOC1, EXOC6B, EYA4, EZH1, FA2H, FAAH, FAF1, FAHD2B, FAIM2, FAM107B, FAM120B, FAM124A, FAM131B, FAM131C, FAM133B, FAM13B, FAM13C, FAM161A, FAM169A, FAM171A1, FAM174B, FAM174C, FAM177A1, FAM178B, FAM221A, FAM222A, FAM229B, FAM234A, FAM241A, FAM53A, FAM91A1, FAN1, FANCC, FANCL, FAR1, FARP2, FASN, FAT4, FAXDC2, FBN1, FBXL18, FBXL4, FBXL5, FBXL7, FBXO21, FBXO32, FBXO7, FCHO1, FDFT1, FECH, FEM1B, FERMT2, FEZ1, FFAR1, FGF1, FGFR1OP2, FGFR2, FHIT, FIS1, FKBP8, FLNB, FLNC, FMNL2, FMO4, FMO5, FN3K, FN3KRP, FNBP1, FNIP2, FNTA, FNTB, FOLH1, FOXJ3, FOXN2, FRK, FRMD4B, FRMD5, FRMD8, FRYL, FSCN1, FTCD, FTCDNL1, FTH1, FTL, FUS, FUT8, FXR1, FYCO1, FZD5, GAB1, GAB2, GABARAPL2, GABPA, GABPB2, GAL3ST1, GALNT15, GALNT6, GAMT, GANC, GAPDH, GAREM1, GARNL3, GAS2, GAS7, GATAD1, GATAD2B, GATB, GATM, GCA, GCLC, GDAP1, GDE1, GIGYF2, GINM1, GIPC1, GIPR, GIT1, GJB2, GJC2, GK5, GLCE, GLDN, GLIPR2, GLTP, GLUL, GNAI1, GNAO1, GNAZ, GNB1, GNG7, GOLGA4, GOLGA7, GOLM2, GPAA1, GPAT2, GPD1, GPHN, GPI, GPR137C, GPR37, GPR62, GPRC5B, GPSM2, GPT2, GRB10, GREB1L, GREM1, GRHPR, GRID1, GRM3, GSN, GSTP1, GTF2IRD2, GTF2IRD2B, GTF3C5, GUK1, GXYLT2, H2AC6, H2AJ, H2AX, H2BC15, H2BC21, HACD1, HACD2, HACL2, HAPLN2, HARBI1, HAUS5, HBP1, HBS1L, HCFC2, HCN2, HDAC11, HDAC4, HDAC5, HECTD4, HECW2, HEG1, HELLS, HEMK2, HEPACAM, HEPN1, HERC3, HES6, HEY2, HHIP, HIBCH, HID1, HINT3, HIP1, HIP1R, HIPK2, HMBS, HMGCL, HMGN3, HMOX2, HMSD, HNRNPDL, HNRNPH3, HOXD1, HP1BP3, HPF1, HPN, HR, HS3ST5, HSD11B1, HSD17B1, HSD17B4, HSD17B7, HSP90AA1, HSPA2, HTATIP2, HTRA1, HYCC1, IBTK, ICE2, IDI1, IFIT2, IFIT3, IFT88, IGF1R, IGSF11, IGSF8, IKZF2, IKZF5, ILKAP, INF2, INIP, INPP1, INPP5F, INSIG1, INSR, INTS13, INTS7, INVS, IP6K3, IPO13, IQGAP1, IRAK2, IRF2, IRF2BP2, ISOC2, ITCH, ITFG2, ITGA2, ITGB8, ITPK1, IVNS1ABP, IWS1, IZUMO4, JADE2, JAKMIP2, JAKMIP3, JAM3, JMY, JOSD2, JUND, JUP, KANK1, KANK4, KAT2B, KBTBD11, KBTBD3, KCNH8, KCNJ10, KCNJ2, KCNJ9, KCNK1, KCNK12, KCNMB4, KCNS3, KCTD13, KCTD3, KCTD8, KDM4C, KDSR, KEAP1, KEL, KIAA0232, KIAA0586, KIAA1328, KIAA1755, KIAA1958, KICS2, KIDINS220, KIF13A, KIF13B, KIF19, KIF1A, KIF1B, KIF21A, KIF25, KIF2A, KIF3A, KIF5C, KIF6, KIRREL3, KIZ, KLF13, KLF15, KLF3, KLF7, KLF9, KLHDC1, KLHL2, KLHL21, KLHL24, KLHL3, KLHL32, KLHL42, KLK6, KMT2C, KMT2E, KMT5C, KNOP1, KRIT1, L3MBTL4, LAMA2, LAMP1, LAMTOR4, LANCL1, LANCL2, LARP6, LAYN, LCOR, LDB3, LDLRAD3, LDLRAP1, LGALS1, LGALS3BP, LGI3, LGR4, LGR5, LHPP, LIFR, LIMCH1, LIN54, LIPA, LIPE, LITAF, LLGL1, LLGL2, LLPH, LMF1, LMTK1, LOC102724197, LPAR1, LPGAT1, LRCH3, LRIG2, LRP2, LRP5, LRRC1, LRRC4B, LRRC58, LRRC63, LRRC8B, LRRC8D, LRRFIP2, LSMEM2, LSS, LTN1, LTO1, LURAP1, LURAP1L, LYRM2, LYRM9, LZTS2, MACIR, MACO1, MAG, MAGI1, MAGI2, MAL, MAN2A1, MAN2A2, MAP1A, MAP1B, MAP2K2, MAP2K4, MAP2K6, MAP3K11, MAP3K7, MAP4K4, MAP4K5, MAP7, MAP7D1, MAPK6, MAPK8IP1, MAPK8IP3, MAPRE2, MAPT, MARCKSL1, MAST3, MAT2A, MAU2, MBNL2, MBOAT1, MBOAT2, MBP, MCCC1, MCRIP1, MDM4, MED11, MED27, MED29, MEGF10, MEGF9, MEIS1, MEIS2, MESD, MET, MFAP3L, MFF, MFGE8, MFSD12, MFSD6, MGA, MGAT3, MGAT5, MGST3, MICAL3, MICALL1, MICOS13, MICU2, MIEN1, MIGA1, MINDY1, MINDY2, MINK1, MITF, MKRN3, MLH3, MLLT3, MMAB, MMS22L, MND1, MOB3B, MOBP, MOG, MON2, MPC1, MPDZ, MPP2, MPPED1, MPST, MRFAP1, MRPL19, MRPL40, MRPL43, MRPL48, MRPS17, MRPS22, MRPS34, MRPS9, MSH2, MSH6, MSMO1, MT3, MTCH1, MTERF1, MTERF4, MTFR1, MTMR10, MTMR2, MTMR7, MTREX, MTRR, MTURN, MTUS1, MTX2, MVB12B, MVK, MXI1, MYBL1, MYBPHL, MYH11, MYH14, MYH7B, MYLIP, MYLK, MYO18A, MYO1D, MYO1E, MYO5A, MYO6, MYO9B, MYOT, MYRF, MYSM1, N4BP2L2, NAA25, NAALADL2, NACAD, NACC2, NADSYN1, NAGLU, NAIP, NALCN, NAP1L4, NAPEPLD, NAPG, NASP, NAV1, NAXE, NBPF1, NCAM1, NCAM2, NCAPD2, NCBP3, NCKAP5, NCOA6, NCOA7, NCSTN, NDE1, NDFIP2, NDRG1, NDST1, NDUFA10, NDUFAF3, NDUFAF6, NDUFB2, NDUFS2, NDUFS7, NECAB1, NECTIN1, NEK1, NEK3, NENF, NEO1, NFASC, NFE2L2, NFE2L3, NFIX, NFKB1, NFKBIB, NFKBIZ, NGFR, NHERF1, NHLRC3, NHP2, NICOL1, NINJ2, NIPA1, NIPAL3, NIPAL4, NKAIN1, NKAIN2, NKD1, NKTR, NKX2-2, NKX2-8, NKX6-2, NLK, NLN, NME3, NMRAL1, NMUR2, NOL4L, NOMO1, NOX4, NPAS3, NPB, NPC1, NPTX2, NR2C2, NRBP2, NRDE2, NRIP2, NRXN3, NSMCE2, NT5DC1, NTM, NTNG2, NUAK1, NUBPL, NUCKS1, NUDCD2, NUDT8, NUMA1, NUP133, NUP210L, NUP214, NXPE3, OARD1, OAZ2, OCIAD1, OLIG1, OLIG2, OMG, OPALIN, OPTN, OR7C1, OSBP2, OSBPL1A, OSBPL9, OSGIN1, OTUD7A, P2RX7, PAAF1, PACC1, PACS2, PACSIN3, PAF1, PAFAH1B1, PAFAH1B2, PAIP2, PAIP2B, PAK2, PALM2AKAP2, PALS1, PAPPA2, PAPSS1, PAQR4, PAQR6, PARP1, PAXBP1, PBX3, PCBP4, PCCB, PCDH9, PCGF5, PCMT1, PCSK6, PCSK7, PCYT2, PDE11A, PDE1A, PDE1C, PDE4B, PDE6B, PDE8A, PDGFA, PDIA2, PDK4, PDS5B, PEA15, PEAK1, PEBP1, PEPD, PER3, PEX11G, PEX16, PEX5L, PFDN2, PFKL, PFN1, PGBD5, PGLS, PHACTR1, PHACTR3, PHACTR4, PHAF1, PHB1, PHC3, PHF19, PHF3, PHGDH, PHIP, PHLDA3, PHLDB1, PHLPP1, PHPT1, PHTF2, PHYHIPL, PI16, PIAS4, PICALM, PICK1, PIDD1, PIEZO2, PIGC, PIGK, PIGN, PIGT, PIGU, PIK3C2B, PIM3, PIP4K2A, PITHD1, PKD2, PKP4, PLA2G4C, PLAAT3, PLAAT5, PLCH2, PLCL1, PLD1, PLD5, PLEKHA1, PLEKHB1, PLEKHG3, PLEKHH1, PLEKHM3, PLIN3, PLLP, PLOD3, PLPP1, PLPP2, PLPPR1, PLXNB1, PLXND1, PMP2, PMP22, PNPLA7, PNPT1, POGZ, POLD3, POLDIP3, POLK, POLR2F, POLR2G, POLR2I, POLR3G, POMGNT1, POPDC1, POPDC3, POU2AF1, POU3F3, PPA1, PPDPF, PPFIBP1, PPFIBP2, PPIA, PPM1B, PPM1D, PPM1H, PPP1CA, PPP1R12B, PPP1R14A, PPP1R16B, PPP1R21, PPP1R36, PPP1R3E, PPP1R9A, PPP2R1B, PPP2R2A, PPP2R2B, PPP2R2C, PPP2R3A, PPP2R3C, PPP2R5A, PPP4R2, PRCD, PRDM6, PRDM8, PRDX1, PRELID2, PRELID3A, PREX1, PREX2, PRIMA1, PRKACB, PRKAR1A, PRKAR2A, PRKCQ, PRKCSH, PRKCZ, PRKN, PRMT2, PRMT3, PRNP, PROX1, PRPF39, PRPSAP2, PRR18, PRR5L, PRRC2C, PRTFDC1, PRUNE2, PSAT1, PSD3, PSEN1, PSG8, PSMB1, PSMB5, PSMD11, PSME4, PSPH, PSRC1, PSTK, PTBP2, PTDSS2, PTGDS, PTGES3, PTK2, PTMA, PTN, PTP4A1, PTP4A2, PTPDC1, PTPN11, PTPN13, PTPRD, PTPRF, PTPRH, PTPRK, PTPRS, PUF60, PUM3, PWWP2A, PXK, QDPR, QKI, QTMAN, R3HCC1, RAB11B, RAB11FIP2, RAB11FIP4, RAB21, RAB30, RAB3IP, RAB40B, RAB4A, RAB5B, RABAC1, RABGAP1, RAD21, RAD51B, RAD54L, RAI14, RALGAPA1, RALGDS, RALGPS1, RALY, RANGAP1, RAP1GDS1, RAPGEF3, RAPGEF5, RASAL1, RASGRF1, RASGRF2, RASGRP3, RASSF2, RBFOX1, RBL2, RBM11, RBM33, RBM48, RBP7, RBPJ, RBX1, RCAN1, RCAN2, RCAN3, RCBTB1, RDX, RECK, REEP3, RELA, RELCH, RERE, RETREG1, RFC1, RFFL, RFTN2, RGCC, RGL1, RGS3, RHBDD1, RHBDL2, RHOBTB1, RHOG, RHOU, RICTOR, RIF1, RILPL1, RMC1, RMND5A, RNASE1, RNASEH2B, RNF125, RNF13, RNF130, RNF141, RNF144A, RNF170, RNF220, RNF5, RNH1, ROGDI, ROM1, RRBP1, RRP1, RSRP1, RTKN, RTN3, RTN4, RTTN, RUFY2, RUFY3, RYBP, S100A1, S100B, S1PR5, SACS, SALL1, SAMD12, SAMD13, SAMD4B, SAR1B, SASH1, SATB2, SBDS, SBF1, SC5D, SCAMP4, SCAPER, SCARB2, SCCPDH, SCD, SCD5, SCEL, SCG5, SCGB2B2, SCOC, SCRG1, SDHAF1, SEC11C, SEC14L5, SEC22C, SEC23B, SEC62, SECISBP2L, SELENOP, SELENOW, SEMA3B, SEMA3C, SEMA4B, SEMA4C, SEMA4D, SEMA5A, SEMA6A, SEMA7A, SERAC1, SERHL2, SERINC1, SERINC3, SERINC5, SERPINI1, SESTD1, SET, SETD4, SETD7, SEZ6L2, SF1, SF3B1, SF3B2, SFR1, SFT2D1, SFTPC, SFXN3, SGCB, SGCD, SGCE, SGIP1, SGK1, SGK2, SGK3, SGMS1, SGPP1, SGTA, SH2D6, SH3BP4, SH3BP5, SH3D19, SH3GL3, SH3GLB2, SH3PXD2A, SH3PXD2B, SH3RF1, SH3TC2, SH3YL1, SHANK3, SHC4, SHISA4, SHQ1, SHROOM1, SHTN1, SIDT2, SIK2, SIK3, SIRT2, SKIC3, SLAIN1, SLC11A2, SLC12A2, SLC13A3, SLC16A7, SLC22A15, SLC22A23, SLC24A2, SLC25A13, SLC25A16, SLC25A26, SLC25A27, SLC25A29, SLC25A48, SLC26A7, SLC26A9, SLC27A1, SLC27A4, SLC30A4, SLC31A2, SLC35A5, SLC35B2, SLC35B3, SLC35D2, SLC35E3, SLC35E4, SLC35F3, SLC38A12, SLC38A2, SLC38A9, SLC39A11, SLC39A6, SLC44A1, SLC45A2, SLC45A3, SLC48A1, SLC4A2, SLC4A8, SLC5A11, SLC6A15, SLC6A6, SLC6A9, SLC7A14, SLC9B1, SLCO1A2, SLCO3A1, SLF2, SLIRP, SLTM, SLX4IP, SMARCA5, SMG9, SMIM14, SMIM5, SMPD1, SMURF1, SNCA, SNORC, SNRNP40, SNRNP70, SNX1, SNX19, SNX24, SNX29, SNX30, SNX6, SNX9, SOBP, SOD1, SORCS2, SORD, SORT1, SOWAHA, SOX10, SOX2, SOX8, SP4, SPAG9, SPART, SPATA2, SPATA22, SPATA6, SPCS1, SPG11, SPHK2, SPIN1, SPINT2, SPNS2, SPOCK1, SPOCK3, SPP1, SPPL3, SPRY2, SPSB1, SPTBN1, SPTLC2, SQLE, SQSTM1, SRD5A3, SREBF2, SRP19, SRP54, SRPK2, SRRM1, SRSF11, SRSF5, SS18, SS18L2, SSBP3, SSH3, SSNA1, ST13, ST18, ST3GAL4, ST3GAL5, ST6GALNAC3, STAMBP, STARD13, STARD7, STARD9, STAT2, STEAP1B, STK39, STMN1, STMN4, STOX2, STPG2, STRN, STX4, STXBP3, STXBP6, SUGT1, SUN2, SVEP1, SVIP, SYNE3, SYNGR2, SYNJ2, SYNM, SYPL1, SYT11, SYT9, SYTL2, TAC3, TACC1, TAFA4, TALDO1, TANC1, TANC2, TANGO2, TAOK1, TARS3, TASOR, TATDN1, TATDN3, TBC1D10B, TBC1D12, TBC1D15, TBC1D17, TBC1D2, TBC1D5, TBCB, TBCD, TCF12, TCF20, TCFL5, TCP11L2, TDRD3, TDRD6, TECPR2, TECR, TEF, TERF2IP, TESK2, TF, TFDP2, TFEB, TGFA, TGFB3, THAP6, THAP9, THBS2, THEMIS, THEMIS2, THNSL2, THRA, TIAL1, TIMP2, TJAP1, TJP1, TKT, TLCD5, TLE2, TLE4, TLL2, TM7SF2, TMBIM6, TMC6, TMC7, TMCC2, TMCC3, TMED10, TMED3, TMEFF2, TMEM117, TMEM125, TMEM135, TMEM139, TMEM140, TMEM144, TMEM151A, TMEM165, TMEM178A, TMEM184B, TMEM229A, TMEM230, TMEM235, TMEM244, TMEM258, TMEM273, TMEM278, TMEM41B, TMEM53, TMEM59, TMEM63A, TMEM64, TMEM87A, TMEM94, TMEM98, TMPRSS5, TMTC2, TMTC4, TNFRSF21, TNKS, TNRC6C, TNS1, TOB2, TOGARAM1, TOM1L2, TOX3, TP53INP2, TP53TG5, TPCN1, TPD52, TPGS1, TPPP, TPPP3, TPRN, TRA2A, TRADD, TRAF1, TRAFD1, TRAPPC10, TRAPPC2L, TRAPPC6A, TRAPPC9, TRIM2, TRIM24, TRIM35, TRIM44, TRIM59, TRIM62, TRIP12, TRIQK, TRMT10A, TRMT13, TRMT61A, TRPC4AP, TRPM6, TRPV3, TRPV5, TRPV6, TSC22D4, TSEN15, TSGA10, TSLIG3A, TSPAN15, TSPAN5, TSPAN8, TSR3, TTBK1, TTC27, TTC7A, TTL, TTLL11, TTLL5, TTLL7, TTYH1, TTYH2, TUBA1A, TUBB2B, TUBB4A, TULP4, TXNL1, TXNL4B, TYRO3, U2SURP, UAP1L1, UBA6, UBAP1L, UBB, UBE2E2, UBE2G1, UBE2R2, UBE2S, UBE2Z, UBE4A, UBE4B, UBL3, UBL7, UBR3, UCHL1, UFL1, UFSP2, UGGT2, UGT8, ULK2, UNC5B, UNC5C, URI1, URM1, UROS, USH1C, USP14, USP16, USP30, USP31, USP32, USP40, USP47, USP48, USP54, UTP20, UVRAG, VAMP3, VAPA, VEZF1, VLDLR, VPS13C, VPS35L, VPS41, VRK2, VSTM2B, VWA1, VXN, WASF1, WASHC3, WASHC5, WBP2, WDFY2, WDFY3, WDPCP, WDR20, WDR41, WDR59, WDR7, WHRN, WIPF1, WNK1, WRN, WSB1, WSCD1, WWOX, XRRA1, YPEL2, YPEL3, YTHDC1, YWHAE, YWHAQ, ZBED3, ZBED5, ZBTB16, ZBTB17, ZBTB20, ZBTB3, ZBTB37, ZBTB38, ZBTB44, ZC3H13, ZC3H6, ZCCHC24, ZCWPW1, ZDHHC11, ZDHHC11B, ZDHHC14, ZDHHC20, ZEB2, ZER1, ZFHX4, ZFP14, ZFPL1, ZFR, ZFYVE16, ZGRF1, ZHX2, ZKSCAN1, ZMYM2, ZMYND8, ZNF135, ZNF138, ZNF146, ZNF189, ZNF208, ZNF226, ZNF24, ZNF274, ZNF276, ZNF280D, ZNF281, ZNF3, ZNF302, ZNF358, ZNF365, ZNF397, ZNF404, ZNF414, ZNF415, ZNF439, ZNF451, ZNF471, ZNF483, ZNF493, ZNF518A, ZNF521, ZNF524, ZNF529, ZNF532, ZNF536, ZNF565, ZNF571, ZNF577, ZNF608, ZNF621, ZNF638, ZNF644, ZNF652, ZNF676, ZNF678, ZNF680, ZNF682, ZNF704, ZNF706, ZNF708, ZNF717, ZNF718, ZNF765, ZNF827, ZNHIT1, ZRANB3, ZSCAN31, ZSWIM6, ZXDC, ZZZ3
